Paper: PMC3690469
Source: Rummagene, which extracts columns of genes from supplementary tables. Genes are given as human symbols even where the study used another organism, and not in the table's order.

Column: v1.xml-Table_2-Gene
Genes (11): BRAF, EGFR, HRAS, KRAS, MYC, NRAS, PIK3CA, PTEN, RB1, SMAD4, TP53
